Paper: PMC4592237
Gene lists read by software from the paper's tables and supplementary files (Rummagene). Names were converted to human gene symbols, whatever the organism studied; row order is not kept.

Column: pone.0139644.s001.xls-Mapped_genes-Symbol
Caption: gene unmapped were significantly down-regulated after 1 hour of ELF-EMF exposure as reported in **S1 File**  Ingenuity Pathway Analisys gene list.(XLS)  Click here for additional data file
Genes (119): OAT, GOLGA7, HSPH1, KPNB1, COX6B1, VEGFB, RPL8, TGFBI, COPA, NAA20, MRPL33, TFB1M, RRM2, UBXN4, HNRNPA2B1, S100A2, TIPARP, RSRC2, WASF2, ITGB3BP, ARL8A, CLIC4, PUS1, REXO2, SSB, HSP90AA1, MBNL2, KHDRBS1, MCTS1, TFRC, AMD1, EDNRA, LSM7, SRSF1, DKK1, TAX1BP3, LRIF1, COPB2, RAB11FIP1, ACADM, PPP2CA, FHL2, CCT8, GGPS1, DEK, UBE2I, ACSL4, DCAF13, MIF, RAD21, CUL1, PDLIM1, NACA2, MRPS18C, CRYZ, SSR4, ANKRD10, PAIP2, EIF2S2, RPS23, APRT, NF2, PLOD2, STK26, EIF4G1, DCTN1, NCKAP1, TMEM106B, ARL14, MYC, SLCO1B3, SSR3, UPP1, RRN3, CLDND1, VAMP7, SOCS2, CNIH1, UQCRB, MIA2, SRP9, TIMM17A, PHACTR4, H2AZ2, UBE2A, MRPL15, LYRM2, ORC3, HSP90B1, CHMP4B, NOP10, MRPL50, CDK1, VDAC2, BAG3, SSR1, ATIC, MIEN1, RPL22, LARS1, DPM1, OXCT1, PLA2G5, GLS, ISCU, STT3B, SCOC, TKT, TOP2A, MRPL14, MAP4K4, CETN2, IER5, CD47, TMBIM6, YWHAG, NPDC1, JDP2, FERMT1
